Paper: PMC12811383 (part 2 of 3)
Source: Rummagene, which extracts columns of genes from supplementary tables. Genes are given as human symbols even where the study used another organism, and not in the table's order.

Column: 44318_2025_657_MOESM3_ESM.xlsx-02_7530_intersect_RNA_peaks-ENSEMBL; 44318_2025_657_MOESM3_ESM.xlsx-02_7530_intersect_RNA_peaks-SYMBOL
Genes (1443): AAMP AARS1 AATF ABCF2 ABHD10 ABHD17C ACAT2 ACOT2 ACP1 ACSL4 ACTB ACTG1 ACVR2A ACYP2 ADAM10 ADAM15 ADAR ADD1 ADGRA3 ADGRL1 ADI1 ADO ADPRM ADSL AEBP2 AFDN AFF4 AGAP3 AGBL5 AGFG1 AGO2 AGPAT1 AGRN AHCY AHCYL2 AHNAK AK1 AK2 AKIRIN1 AKIRIN2 AKR1A1 AKT1 AKT2 ALDH5A1 ALDOC ALG1 ALG2 ALG8 ALKBH5 AMFR AMOTL2 AMZ2 ANAPC11 ANAPC5 ANKRD1 ANKRD13B ANKRD29 ANKRD54 ANKRD9 ANO6 ANO8 ANP32A ANXA1 ANXA11 AP1AR AP1B1 AP1M2 AP3S1 AP4S1 AP5B1 APEH APLP1 APLP2 APOBEC3C APOL1 ARAF ARF3 ARGLU1 ARHGAP1 ARHGAP45 ARHGDIA ARHGEF25 ARHGEF40 ARIH2 ARL2BP ARL6IP4 ARPC2 ARPC5L ASAH1 ASCC2 ASNS ASPM ASPNAT ASXL1 ATAD2 ATAD3A ATAD3B ATG4D ATIC ATP2A2 ATRAID ATXN2L ATXN7 AVPI1 B3GALT6 B4GALNT4 B4GALT3 B4GALT7 B9D1 B9D2 BAG4 BAHD1 BARX1 BCAP31 BCAR1 BCKDK BCL2L2 BCL7B BCL7C BICD2 BICDL1 BLMH BLTP2 BLZF1 BMPR1A BNIP3 BOLA3 BOP1 BRD1 BRD7 BRF2 BRI3 BRI3BP BRIX1 BTBD2 BUB1 BYSL C12orf75 C19orf33 C1D C1QL1 C1orf50 C1orf56 C2orf69 CAB39 CACNA1H CALCOCO2 CALM1 CAMK2N1 CAND1 CANT1 CAP1 CAPN10 CAT CATSPERD CAVIN1 CBARP CBX4 CBX5 CBX6 CCAR2 CCDC102A CCDC106 CCDC107 CCDC117 CCDC12 CCDC124 CCDC137 CCDC14 CCDC167 CCDC175 CCDC183 CCDC71L CCDC86 CCDC90B CCL5 CCND1 CCNG1 CCNI CCNL1 CCNQ CCSAP CCT4 CD164 CD276 CD2BP2 CDC25B CDC37 CDC50A CDCA5 CDCA7 CDCA8 CDIP1 CDK11B CDK16 CDK2AP1 CDKN3 CEBPB CEBPD CEBPG CENPN CENPT CENPV CES2 CFAP119 CFAP20 CHAF1B CHCHD4 CHD3 CHD9 CHFR CHKB CHLSN CHMP3 CHMP4C CHMP6 CHMP7 CHN1 CHPF CIMIP2A CINP CIZ1 CKAP5 CLCC1 CLMB CLNS1A CLPP CLUH CMPK1 CMPK2 CNIH2 CNIH3 CNN2 CNOT3 CNP CNTROB COA6 COIL COL5A2 COLGALT1 COMMD9 COP1 COPE COPS3 COPS6 COPS7A COQ8B CORO1C CORO7 COTL1 COX5A COX6A1 COX8A CPD CPNE2 CPNE8 CPSF6 CPSF7 CRACR2B CREBZF CREG1 CRIP2 CRTC2 CRTC3 CRY1 CRYZ CRYZL1 CS CSK CSNK1D CSNK1E CSNK1G2 CST3 CSTF2 CSTF3 CTNS CTSD CTU1 CTU2 CUL3 CUL4A CWF19L1 CYB5R3 CYC1 DALRD3 DAP3 DAZAP1 DAZAP2 DBNDD1 DBNL DCAF11 DCAF12 DCAF8 DCK DCTD DDIT3 DDOST DDX1 DDX19A DDX24 DDX42 DDX54 DDX60L DEDD DEPDC1 DEPDC4 DEPDC7 DERL3 DERPC DGKZ DHCR24 DHDDS DHX16 DHX30 DIPK1B DLL3 DMKN DMWD DNAAF10 DNAAF5 DNAJC11 DNAJC21 DNAJC4 DNAJC5 DNAJC7 DNAJC9 DND1 DNLZ DNM1L DOC2A DOHH DOK4 DOT1L DPH2 DPP7 DTX3L DUSP14 DUSP16 DUSP2 DUSP7 DUSP9 DVL2 DVL3 DYNC1H1 DYNC2I2 DYNLL1 E2F1 E2F4 EBLN2 ECH1 ECI1 EDC3 EDC4 EDEM2 EED EEF1AKMT2 EFHC1 EGLN1 EHBP1L1 EI24 EIF2A EIF2AK2 EIF2AK4 EIF3H EIF3J EIF4EBP2 EIF4ENIF1 EIF4H ELAC2 ELK1 ELP5 EMC9 EML1 EML4 EMP3 ENO1 ENOPH1 ENTPD1 ENTREP3 EP400 EPN1 EPN2 EPOP ERBIN ERF ERP29 ERRFI1 ESRRA ESYT2 ETV4 EVA1B EVL EWSR1 EXOC8 EXOSC10 EXT1 EZH2 F12 FAAP20 FADD FAM114A2 FAM120AOS FAM131A FAM20B FAM3A FAM47E FAM50A FAM8A1 FANCD2 FANK1 FAR1 FARP2 FARSA FASN FASTK FASTKD5 FAU FBRS FBXL15 FBXL16 FBXL19 FBXL6 FBXO31 FBXO45 FBXW11 FBXW2 FBXW9 FGFRL1 FIBP FKBP10 FKBP15 FKBP5 FLNA FN3K FNDC10 FOSL1 FOXD1 FPGS FSTL3 FTL FTSJ3 FUCA1 FUOM FUS FXR2 FZD2 G3BP2 GALK1 GALNT11 GARS1 GAS2L1 GATA2 GATD1 GBP1 GCHFR GDI1 GET3 GFER GGH GGN GGNBP2 GGT7 GID8 GINS3 GIPC1 GLMN GLO1 GLYR1 GMIP GNAI1 GNAS GNB1 GNG13 GNPAT GNPDA1 GNPTG GOLGA4 GOLM1 GPAA1 GPANK1 GPC1 GPR137 GPR62 GPS2 GRB2 GRIN3B GRK2 GRK6 GRSF1 GSE1 GSK3A GSN GSPT1 GSTA4 GSTP1 GTF2A1 GTF2E2 GTF2H1 GTF2H5 GTF3A GTF3C5 GTPBP1 GTPBP3 GXYLT1 H1-10 H2AX H3-3B HABP4 HADH HAGHL HAS3 HDAC3 HDGF HDGFL2 HDLBP HEATR3 HECTD2 HELZ HELZ2 HES4 HEXIM1 HGH1 HIC1 HLA-C HMBS HMG20A HMG20B HMGA1 HMGCL HMX1 HNRNPA1 HNRNPAB HNRNPF HNRNPH1 HNRNPLL HNRNPM HNRNPR HNRNPU HOXB2 HOXB4 HOXB5 HOXB6 HOXB8 HPS3 HPS4 HRAS HSD17B8 HSF1 HSPA14 HSPBP1 HTATSF1 HYI HYPK IDH1 IDS IER5 IER5L IFI30 IFITM1 IFNAR2 IFRD1 IFT22 IFT25 IGF2BP1 IGF2BP2 IGF2R IGFBP6 IL27RA IL6ST INA INCA1 ING5 INO80E INPP5A INPPL1 INSIG1 INTS1 INTS10 INTS11 INTS3 INTS5 INTS8 IPO9 IQGAP3 IRAK1 IRF1 IRF2BP2 IRF2BPL ISCU ISG20 ISYNA1 ITGB5 ITM2C ITPK1 JAG2 JAM3 JOSD1 JPT1 JUN JUNB JUND JUP KAT5 KAT8 KAZALD1 KBTBD4 KCNK7 KCNQ2 KCTD3 KCTD9 KDELR2 KDELR3 KDM1B KDM5B KEAP1 KHSRP KIF21A KLF16 KLHDC2 KLHDC4 KLHL20 KLHL26 KLHL9 KMT5A KRCC1 KREMEN2 KRIT1 KRT18 KRTCAP2 KXD1 LANCL2 LAP3 LAPTM4B LARP1 LARP4B LCORL LEMD2 LEMD3 LETM1 LGR4 LIMD1 LIME1 LIMK1 LIN54 LIPA LIX1L LLGL1 LLGL2 LMAN2 LMF2 LMNB2 LONP1 LONRF1 LPCAT1 LPCAT3 LPCAT4 LRP10 LRP11 LRP3 LRR1 LRRC24 LRRC47 LRRN4CL LRSAM1 LRWD1 LSM14A LSM14B LSM2 LSM3 LSM4 LTAP1 LTBP3 LTBP4 LYPLA2 MACO1 MACROH2A1 MAGED2 MALSU1 MAML1 MAN2A2 MAP2K2 MAP2K4 MAP2K7 MAP4K4 MAP7D1 MAPK12 MAPK3 MAPKAPK5 MARK3 MARVELD1 MAX MAZ MBD3 MBIP MBP MBTPS1 MCAT MCL1 MCM2 MCM4 MCM7 MCUB MCUR1 MDM2 MEA1 MECP2 MECR MED14 MED16 MEF2D MEN1 METRN METTL25B MEX3D MFHAS1 MGAT1 MGME1 MIA MICOS10 MINK1 MISFA MKNK2 MON1A MPC2 MPST MPZL1 MRPL11 MRPL12 MRPL2 MRPL34 MRPL46 MRPL52 MRPL55 MRPS15 MRPS33 MRPS34 MRPS35 MRPS5 MRTFA MSH6 MSL1 MTA1 MTA2 MTHFD1L MTMR12 MTOR MTSS2 MTX1 MUL1 MVD MYADM MYBBP1A MYBL2 MYCBP MYL6 MYL9 MYPOP NAA38 NAAA NACC1 NADK NADSYN1 NAGK NAGLU NAPA NAT14 NBDY NCAPG2 NCBP1 NCBP2 NCDN NCK2 NCKAP1 NCLN NCOA5 NCS1 NDC1 NDN NDUFS3 NDUFV3 NECAB3 NECAP2 NECTIN2 NEIL3 NEK4 NEK7 NEK9 NEMF NENF NES NF2 NFE2L2 NFIC NFKB2 NFU1 NGLY1 NHERF2 NICOL1 NIP7 NIPA1 NIPSNAP1 NKTR NKX2-5 NLK NME4 NMT1 NOC2L NOP2 NOP56 NOPCHAP1 NPDC1 NPM3 NR1H2 NR2C1 NR2C2 NR2F6 NRARP NRAS NRBP1 NSMCE4A NT5C2 NT5DC2 NTAQ1 NUDCD3 NUDT19 NUDT9 NUP133 NUP210 NUTF2 NVL NXN OAF ODC1 ODR4 OGA OGFOD2 OGFR OLFM2 OMA1 ONECUT3 ORAI1 OSGIN2 OXCT1 OXLD1 P4HA1 PABIR2 PABPN1 PACS1 PACSIN2 PAK2 PAK4 PALS1 PAM PAQR4 PARD6A PARK7 PARP4 PCBP4 PCDH1 PCGF6 PCM1 PCNT PDAP1 PDCD2 PDCD6IP PDCD7 PDE4A PDF PDS5A PDZD11 PDZD4 PEF1 PEMT PEX13 PEX14 PEX19 PFDN1 PFKFB3 PFN1 PFN2 PGAM1 PGAM5 PGAP4 PGP PHETA1 PHF11 PHF13 PHF14 PHF8 PHLDA3 PHOX2A PHPT1 PI4K2B PIGQ PIGW PIK3R2 PIM2 PIM3 PIP4K2A PIP4K2B PITPNB PITX1 PJA1 PJA2 PJVK PKD2 PKM PKMYT1 PKN1 PKNOX1 PLA2G12A PLAT PLD3 PLEC PLEKHA4 PLEKHG2 PLEKHO1 PLOD3 PLS3 PLXNB2 PMF1 PMPCA PNCK PNMA1 PNN PNRC1 POGLUT2 POGLUT3 POLD1 POLE POLE4 POLQ POLR1C POLR1D POLR2G POM121 POM121C POMGNT1 PPFIA3 PPIL2 PPP1CB PPP1R12C PPP1R26 PPP1R37 PPP1R8 PPP1R9B PPP2CA PPP2R5D PPP4C PPP6R1 PPTC7 PRADC1 PRAF2 PRCC PRDM4 PRDX3 PREB PRELID1 PREP PRKACB PRKAG2 PRKAR1A PROCR PRR14 PRR7 PRRC2A PRRT2 PSEN1 PSIP1 PSMC1 PSMC3IP PSMD12 PSME3IP1 PSMF1 PSMG2 PSMG3 PSRC1 PTBP1 PTGES2 PTK2 PTMS PTOV1 PTP4A2 PTPMT1 PTPN9 PTPRA PUS7 PVR PWWP2A PYGO1 PYGO2 QPRT QRICH1 RAB10 RAB11FIP1 RAB11FIP3 RAB18 RAB1A RAB5C RABEP1 RABL6 RAD23B RAD51C RAI1 RALB RALGAPB RANBP9 RAVER2 RBBP5 RBBP6 RBL2 RBM14 RBM15B RBM17 RBM42 RBPJ RCC1L RCC2 RCE1 RCOR2 RCOR3 RDH10 RECQL4 REPIN1 REXO1 RFC2 RFT1 RGS20 RGS3 RHOBTB3 RHOF RILPL2 RIN1 RIPOR1 RMDN1 RMDN2 RMND5B RNASEH2A RNF10 RNF115 RNF126 RNF130 RNF139 RNF145 RNF170 RNF19B RNF213 RNF7 RNH1 RNPEP RPA2 RPAIN RPL17 RPL18 RPL22 RPL29 RPL30 RPL36 RPL36A RPL36AL RPL4 RPL5 RPRD1B RPS23 RPS29 RPS4X RPS5 RPS6KA1 RPS6KA4 RPS6KB2 RPS9 RPUSD1 RRAS RRAS2 RRBP1 RTEL1 RTF1 RTKN RTN3 RYK S100A11 SACK1D SAFB SAMD1 SAMD11 SAP30 SAPCD2 SARAF SBNO1 SCAF1 SCAF8 SCAND1 SCARF1 SCCPDH SCO2 SCRN1 SCYL1 SDF4 SEC24A SEC31A SEH1L SELENON SELENOS SELENOW SEMA4F SENP2 SEPHS1 SEPTIN2 SEPTIN5 SEPTIN9 SERBP1 SERGEF SERP1 SERPINB6 SERPINB8 SERPINF1 SET SF1 SF3A1 SF3B2 SFPQ SGPL1 SHB SHC1 SHCBP1 SHISA5 SHKBP1 SHLD2 SHOX2 SHROOM1 SIAH2 SIRAL1 SIRT7 SIVA1 SKA2 SKIC8 SLC17A5 SLC20A1 SLC20A2 SLC25A13 SLC25A3 SLC25A36 SLC29A1 SLC2A4RG SLC35A5 SLC35B2 SLC35C1 SLC35E1 SLC35F2 SLC35H1 SLC37A3 SLC38A10 SLC39A7 SLC4A2 SLC6A8 SMAD6 SMARCA4 SMARCD1 SMARCD2 SMCO4 SMG1 SMG8 SMIM22 SMIM29 SMIM7 SMO SNAP47 SNAPC1 SNRNP70 SNX14 SNX5 SNX7 SNX8 SOX18 SP1 SP110 SP3 SPAST SPATA21 SPATA6 SPATS2L SPC24 SPG21 SPHK1 SPIRE1 SPOUT1 SPTBN2 SQSTM1 SRCAP SRD5A1 SRM SRP68 SRRM2 SRRT SRSF4 SS18L1 SS18L2 SSBP4 SSR4 SSRP1 SSU72 SSX2IP STARD3NL STIM1 STK38L STOML2 STRBP STRIP1 STRN3 STRN4 STUB1 STX12 STX18 STX2 STX5 SUDS3 SUMO3 SURF1 SURF4 SYNGR2 SYT5 TAB2 TACC3 TACO1 TADA3 TAF10 TAF5 TALDO1 TAOK2 TASOR TBC1D1 TBC1D16 TBC1D9B TBCD TBL1X TBPL1 TBX1 TBX2 TCEA1 TCF19 TCF25 TCF3 TCOF1 TCTN2 TEAD3 TECR TEDC1 TENT4A TEPSIN TESK1 TEX2 TEX52 TFDP1 TFG TFPT TFRC TGFB1 TGIF2 TGOLN2 THAP4 THAP7 THOC5 THOC6 THOP1 TIGD6 TIMM17A TIMM17B TIMM50 TINF2 TLE2 TLE5 TLN1 TLNRD1 TLX3 TM7SF2 TM7SF3 TM9SF3 TM9SF4 TMC4 TMED2 TMED5 TMEM109 TMEM115 TMEM131 TMEM132A TMEM134 TMEM160 TMEM165 TMEM183A TMEM185B TMEM219 TMEM245 TMEM37 TMEM59L TMEM68 TMEM87A TMEM88 TMPO TMSB10 TMSB4X TMUB1 TMX2 TNFRSF10B TNFSF13 TNIP1 TNNT1 TOM1L1 TOP1 TOP2B TOPORS TP53BP1 TP53I13 TPCN2 TPI1 TPM3 TPM4 TPP1 TPRN TRAF3 TRAF3IP2 TRAF4 TRAF5 TRAPPC11 TRAPPC3 TRIM28 TRIM41 TRIM44 TRIM65 TRIM8 TRMT1L TSC22D3 TSC22D4 TSPAN4 TSPYL1 TSPYL2 TUBGCP5 TWF1 TWIST2 TXN TXNDC12 TXNDC5 TXNL4A TYK2 U2AF2 UAP1 UBA1 UBA6 UBAC1 UBALD1 UBAP2L UBE2D2 UBE2D3 UBE2E1 UBE2E2 UBE2H UBE2S UBE2V1 UBE3C UBP1 UBR3 UBR7 UBTD1 UBXN2A UBXN6 UHRF1 ULK1 ULK3 UNC93B1 UPF1 UQCC5 UQCRC1 UQCRFS1 UROS USP34 USP47 USP48 USP7 VAC14 VAMP3 VARS1 VASP VCL VEGFA VGF VIM VOPP1 VPS4B VPS54 WAC WBP11 WDR1 WDR13 WDR26 WDR27 WDR3 WDR45 WEE1 WFS1 WIPI2 WIZ WNK1 XBP1 XPOT XPR1 XRCC3 YJU2B YRDC YTHDC2 YTHDF1 YTHDF2 YWHAB YWHAZ YY1AP1 ZACN ZBTB22 ZBTB7A ZC3H11A ZC3H7B ZCCHC3 ZCRB1 ZDHHC3 ZFP36L1 ZFPM1 ZFYVE19 ZMAT5 ZMYM4 ZMYND19 ZNF280B ZNF32 ZNF358 ZNF48 ZNF518B ZNF524 ZNF598 ZNF688 ZNF714 ZNF740 ZNF746 ZNF787 ZNHIT1 ZNRD2 ZRANB1 ZYX

Column: 44318_2025_657_MOESM5_ESM.xlsx-DGE_diff_ID-ENSEMBL_ID
Genes (1895): AACS AASDH AATF ABAT ABCA10 ABCA9 ABCC2 ABCF1 ABCF3 ABHD16B ABHD5 ABRACL ACADS ACAP3 ACBD4 ACIN1 ACKR4 ACOT2 ACP2 ACSBG2 ACSF2 ACSM3 ACSS1 ACTL8 ACTR2 ACVRL1 ACYP1 ADAM11 ADAM22 ADAM8 ADAM9 ADAMTS13 ADAMTS4 ADAMTS6 ADAMTS7 ADCK5 ADCY6 ADD3 ADGRL2 ADHFE1 ADM2 ADPRHL1 ADRA2C AEN AFAP1L1 AFF1 AGA AGAP9 AGO2 AGPAT4 AHCTF1 AIG1 AJM1 AK4 AK7 AKAP19 AKAP7 AKR1C1 AKT3 ALDH16A1 ALDH1A1 ALDH1L2 ALDH3A2 ALDOB ALG10 ALG10B ALOX12 ALPK1 ALYREF AMDHD1 AMIGO1 AMOT ANAPC1 ANGEL2 ANGPTL4 ANGPTL6 ANK1 ANK2 ANKIB1 ANKRD12 ANKRD13B ANKRD13D ANKRD16 ANKRD34A ANKRD34B ANKRD45 ANKS1B ANKS3 ANP32A ANTXR1 ANTXR2 ANXA2R ANXA5 AP1M1 AP3M1 AP5M1 AP5S1 AP5Z1 APC APEX1 APH1B APLN APMAP APOBEC3C APOBEC3F APOL1 APOL3 APOL6 APOLD1 APOM AQP11 AQP7 ARAP1 ARF3 ARFGEF2 ARHGAP1 ARHGAP10 ARHGAP23 ARHGAP4 ARHGEF10L ARHGEF11 ARL10 ARL13B ARL15 ARL6 ARL6IP6 ARL8B ARPC4 ARPIN ARRDC3 ARRDC4 ARSA ARSD ASAH1 ASCC2 ASCC3 ASF1A ASPH ATF5 ATF7IP2 ATG2A ATG4A ATP10D ATP11A ATP11C ATP13A2 ATP13A3 ATP1A1 ATP6V1D ATP6V1E2 ATP6V1H ATP8A1 ATP8A2 ATXN1 AXIN2 AXL B2M B3GALT4 B4GALT3 B9D1 BAG1 BBX BCAN BCAT1 BCL3 BCL7A BCO1 BEND6 BID BIRC3 BIRC5 BLNK BLTP1 BMAL1 BMF BMP6 BMPR2 BNIP3L BNIPL BOP1 BORCS5 BORCS6 BORCS7 BRD3 BRPF3 BRSK1 BRWD3 BSN BTG1 BTN2A2 BTN3A2 BTN3A3 BTNL9 C10orf95 C11orf71 C11orf87 C14orf93 C1QL4 C1R C1S C1orf159 C1orf53 C2CD2 C2orf15 C5 C5AR1 C5orf34 C9orf78 CA14 CABLES1 CABLES2 CABP1 CACNA2D1 CACNA2D2 CACNB4 CACNG8 CAD CALHM5 CAMK1D CAPN15 CAPS2 CARD10 CARD6 CARD8 CARF CARMIL3 CARNMT1 CARS1 CARS2 CASP1 CASP4 CASP8AP2 CATIP CAV1 CBFA2T3 CBR4 CBY1 CC2D1B CCAR2 CCDC12 CCDC144A CCDC170 CCDC171 CCDC191 CCDC24 CCDC51 CCDC8 CCDC80 CCDC88A CCDC88C CCL5 CCN2 CCND3 CCNE1 CCNG2 CCNJL CCPG1 CCR10 CCRL2 CD101 CD160 CD27 CDC42BPA CDC42EP3 CDC7 CDCA7 CDIPT CDK20 CDK5R1 CDKL5 CDKN1A CDKN1C CELSR1 CENPH CENPI CEP295 CEP350 CEP44 CEP57L1 CFAP119 CFAP126 CFAP263 CFAP418 CFAP53 CFAP70 CFH CGREF1 CHAC1 CHADL CHD1 CHD6 CHD7 CHFR CHRNB2 CHRNG CHST3 CIRBP CKB CLCF1 CLDN22 CLEC11A CLEC2D CLIC3 CLIC4 CLPB CLVS1 CMPK2 CMTR1 CNBD2 CNN1 CNOT1 CNOT11 CNST CNTFR CNTLN CNTNAP1 CNTRL COA1 COA5 COG3 COL11A2 COL12A1 COL14A1 COL16A1 COL18A1 COL26A1 COL4A5 COL9A3 COLEC11 COLGALT1 COLQ COMMD1 COMP COMTD1 COPA COQ8A CORO2A CP CPAP CPOX CPPED1 CPSF1 CPT1C CRCP CREB3L1 CREBL2 CREBRF CREG1 CRY2 CRYAB CRYL1 CSAG3 CSK CSNK2A2 CTBS CTF1 CTNND1 CTRL CTSA CTSF CTSH CTSO CTU2 CTXN2 CUBN CUTC CXCL10 CYB5D2 CYB5R1 CYB5R5 CYBRD1 CYP1A1 CYP1B1 CYP26B1 CYP2D6 CYP4F11 CYSLTR2 D2HGDH DAB2IP DARS1 DBI DCAF10 DCAF7 DCBLD2 DCP1A DCP2 DCST2 DCUN1D2 DCUN1D4 DDB2 DDIT4 DDR2 DDT DDX11 DDX23 DDX39A DDX39B DDX49 DDX59 DDX60 DDX60L DECR2 DEK DENND11 DENND1C DENND3 DENND4C DEPDC5 DEPTOR DERA DERL1 DERL3 DGAT1 DGKZ DHDDS DHFR DHRS2 DHX34 DHX37 DHX58 DIAPH2 DIAPH3 DIP2B DIRAS1 DISC1 DISP2 DIXDC1 DLG4 DLGAP1 DLL1 DLX4 DMD DMPK DNAAF10 DNAH1 DNAI4 DNAJB7 DNAJB9 DNAJC18 DNAJC22 DNASE1 DND1 DNHD1 DNM1 DNMT1 DOCK11 DOCK6 DOCK9 DOP1A DPH1 DPH6 DPY19L2 DPY19L4 DRAM1 DRAM2 DRC10 DRC7 DRC8 DRD1 DROSHA DRP2 DSCC1 DTWD2 DTX3L DTX4 DUS1L DUS3L DUS4L-BCAP29 DUSP19 DUSP2 DUSP3 DUSP5 DUSP6 DUSP7 DYNLT2 DYNLT3 DYRK1A DYRK1B DYSF DZIP3 EAF2 EBNA1BP2 ECPAS EDIL3 EEF2K EFHD2 EFNA3 EFNB3 EFR3A EGLN1 EGR1 EGR3 EHBP1L1 EID1 EID2 EID2B EIF2AK2 EIF2AK3 EIF2B1 EIF2B2 EIF4E3 EIF4G1 ELAC2 ELMOD2 ELOVL2 ELOVL4 ELP4 EMB EMC10 EMP1 EMP3 ENDOV ENPP6 EPAS1 EPHA5 EPHA7 EPM2A ERAP1 ERAP2 ERBB3 ERFE ERG28 ERI2 ERLIN1 ERMP1 ERN1 ESCO1 ESPNL ETV3 ETV5 EVPL EXD2 EXOC3L1 EXOC4 EXOC5 EXPH5 EXTL1 EYA3 EYA4 F11R F8A3 FAABTP FADS1 FADS2 FAH FAHD2A FAM131C FAM161A FAM167A FAM168A FAM186B FAM229A FAM241B FAM47E FAM91A1 FANCA FAR2 FASTKD5 FAT4 FAXC FBLN1 FBP2 FBXL16 FBXL18 FBXL4 FBXO10 FBXO16 FBXO2 FBXO27 FBXO36 FCGRT FDXACB1 FER FERMT1 FEZ1 FGD6 FGF12 FGF2 FGF21 FGF5 FGFBP3 FGFR3 FGGY FIBIN FITM2 FJX1 FKBP11 FKTN FLG FLNB FLYWCH2 FMNL2 FNDC3A FNTA FOCAD FOLH1 FOLR1 FOS FOSB FOXO6 FPGT FRA10AC1 FRY FSCN1 FSD1L FSD2 FUBP1 FXN FXYD6 FZD2 G3BP2 GAB1 GABBR2 GABPB1 GALNT6 GAN GAPDH GAPDHS GARIN1A GARIN5A GATD1 GBF1 GBP1 GBP3 GBP4 GCA GCN1 GCSH GDF15 GEMIN5 GFAP GFOD2 GFPT1 GFPT2 GFUS GGPS1 GGT7 GIGYF1 GIGYF2 GIMAP2 GINS2 GIPC1 GK GLCCI1 GLDC GLI1 GLI2 GLIPR1 GLT8D2 GMFB GMPPA GNB4 GNB5 GNG7 GNL2 GNL3 GNL3L GNPDA1 GNPTAB GNS GOLGA3 GOLGA4 GOLGA6L9 GOLGB1 GOLPH3L GON7 GOPC GOSR2 GPATCH11 GPC5 GPR155 GPR158 GPR160 GPR3 GPR39 GPR61 GPR84 GPRASP1 GREB1 GRWD1 GSAP GSDMB GSG1 GSPT2 GSTA4 GSTM4 GSTT2B GTF2IRD2 GTF2IRD2B GTPBP2 GZF1 H2AC14 H2AC25 H2AJ H3C10 H6PD HACD1 HBEGF HBP1 HDAC6 HDGFL2 HDIP1 HEATR5B HECTD3 HELQ HELZ2 HERC1 HERC2 HERC5 HERC6 HES7 HEXIM2 HGF HGH1 HHAT HIBADH HIBCH HIC1 HIC2 HIVEP1 HK1 HK2 HLA-B HLA-C HLA-DPA1 HLA-E HMCN1 HMGN3 HMGN4 HMGN5 HMOX1 HNF4G HOGA1 HOXB6 HOXC4 HOXD4 HPCA HPS3 HS6ST2 HSD17B14 HSD17B8 HSD3B7 HSDL1 HSDL2 HSFX4 HSH2D HSPB1 HYCC1 HYOU1 ICA1 ID2 ID3 IDH2 IFFO2 IFI16 IFI27 IFI35 IFI44 IFI44L IFI6 IFIH1 IFIT1 IFIT2 IFIT3 IFIT5 IFITM3 IFRD2 IFT46 IFT70A IFT70B IFT81 IGF1R IGF2BP2 IGF2BP3 IGFBP6 IGFBP7 IGSF3 IGSF9B IKBKE IL11 IL17D IL1RAP IL22RA1 IL4I1 IL4R ILF2 IMP4 INMT INO80 INPP1 INPP4B INSYN2A INTS1 INTS11 INTS4 IPO13 IQANK1 IQCN IQGAP2 IRAK2 ISG15 ISG20 ITGA3 ITGA5 ITGA9 ITPR2 JAG2 JAK3 JAM2 JARID2 JCAD JDP2 JHY JMJD1C JMJD6 JMY JPH3 JPT2 KANSL1L KATNAL1 KBTBD8 KCNAB2 KCNG3 KCNH3 KCNIP2 KCNJ4 KCNK2 KCNK6 KCNN1 KCTD17 KCTD18 KDM4B KDM4D KHDC4 KIAA1143 KIAA1958 KICS2 KIF16B KIF17 KIF1A KIF21B KIF26A KIF27 KIF7 KIF9 KIFC3 KLC2 KLHDC7B KLHL12 KLHL18 KLHL3 KLHL5 KLK10 KPNA4 KRCC1 KREMEN2 KRI1 KYAT3 L3MBTL2 LACTB2 LAMB1 LAMP3 LAMTOR3 LANCL1 LARGE2 LBX1 LCA5L LCAT LCOR LDB3 LDHD LDOC1 LEPROT LETM1 LGALS3 LGALS3BP LGALS9 LGR4 LHFPL4 LHPP LHX2 LIFR LIG1 LIME1 LIMS1 LIN28B LIPT1 LMBRD2 LMLN LMO2 LMO7 LMOD1 LMTK1 LOC102724159 LOC122455342 LONP1 LONRF2 LPAR1 LPAR2 LRBA LRRC10B LRRC20 LRRC45 LRRC4B LRRC56 LRRC7 LRRCC1 LRWD1 LSMEM2 LTB4R LTB4R2 LY6E LY6K LYPLA2 LZTS3 M6PR MACIR MADD MAFG MAGED1 MAGEH1 MAML2 MANEAL MAP1B MAP2 MAP3K1 MAP3K15 MAP3K6 MAP4K2 MAP7 MAPRE2 MAPT MARCHF1 MARVELD3 MAT2A MATK MB MBNL2 MCCC1 MCOLN1 MCOLN2 MDK MDM2 MDN1 MEAK7 MED12 MED12L MED8 MEGF8 MEMO1 MEOX1 MET METAP1D METRNL METTL24 METTL25 MFSD2A MGAT3 MGAT4A MICA MICOS10 MICU3 MID1 MIMS2 MINDY1 MIP MISO1 MLKL MLLT3 MLLT6 MMAB MMP10 MMP15 MMS19 MNS1 MOB1A MOB3C MPP1 MPP2 MPP3 MPP7 MPZL2 MR1 MRAP MRC2 MREG MRFAP1L2 MRM1 MROH1 MRPL30 MRPL40 MRPS21 MSI2 MSMO1 MSRB2 MSTO1 MTAP MTBP MTFR2 MTHFD2L MTHFSD MTMR11 MTR MTRR MTX2 MUC1 MUSK MUTYH MVB12A MX2 MXD4 MXI1 MYBBP1A MYC MYEF2 MYLK MYO5A MYO7B MYO9B MYOF MYOM1 MYOM3 NAA40 NAA80 NBAS NBEA NBEAL1 NBPF12 NCAPG2 NCAPH2 NCBP2AS2 NCOA7 NCR3LG1 NDUFS7 NECAP1 NEK3 NEK8 NELFCD NEMP2 NEU1 NEURL1B NEURL4 NF2 NFATC2IP NFE2 NFKBIB NFKBID NFXL1 NHSL1 NHSL2 NIBAN1 NIN NIPAL2 NIPSNAP3A NIPSNAP3B NKAIN3 NKTR NLE1 NLRC4 NMI NOB1 NOC3L NOL6 NOL8 NOL9 NOP9 NOTCH2NLA NOTCH2NLC NOTCH3 NOVA2 NPB NPHP1 NPIPB15 NPL NPR3 NPRL2 NPTXR NR1D2 NR4A1 NRBP2 NREP NRG2 NRM NRSN2 NT5C3A NT5DC1 NT5DC3 NTN3 NTNG2 NUAK2 NUB1 NUCKS1 NUDT12 NUDT13 NUDT6 NUP188 NUP85 NXNL2 NXPE3 NYAP1 OAS1 OAS2 OAS3 OASL ODAD1 OLFML1 OLFML2A OR10AD1 OR1F1 ORAI3 OSBPL2 OSGEPL1 OSMR OSTN OTOF OTUD5 OTUD7A P2RX6 P2RY11 P3H1 P4HA2 P4HA3 P4HB PAAF1 PABIR2 PABPN1 PAGR1 PAK1IP1 PALD1 PALM PALM3 PAN3 PAPOLG PARD6G PARL PARP10 PARP9 PATJ PATL2 PAX5 PCDH10 PCDHA11 PCDHAC1 PCDHGA12 PCDHGA4 PCDHGA5 PCDHGB1 PCDHGB6 PCDHGB7 PCDHGC4 PCIF1 PCLAF PCMTD1 PCNX4 PCSK1N PCYT2 PDCD11 PDCD4 PDE5A PDK1 PDSS1 PDZD2 PEA15 PECR PEDS1 PELI1 PER2 PERM1 PEX39 PFKFB2 PFKFB4 PGAM5 PGBD2 PGF PGM3 PHF11 PHKG1 PHLDA1 PI4K2B PI4KA PIGBOS1 PIGV PIGX PIMREG PINK1 PINX1 PIP5KL1 PITPNM1 PITPNM2 PKDREJ PKN2 PKN3 PKP4 PLA2G12A PLA2G15 PLA2G3 PLAAT4 PLAT PLCD4 PLCH1 PLD1 PLEKHB2 PLIN5 PLK3 PLPP5 PLPPR3 PLSCR1 PLTP PLXNB1 PLXNB3 PLXNC1 PML PMM2 PMPCA PNMA1 PNMA2 PNPLA3 PNRC1 PODXL2 POFUT2 POLE POLG POLR1A POLR1E POLR2C POLR2J3 POLR3E POLR3G POLR3GL POLR3H POLRMT POMT1 POMT2 PON2 POP5 PPFIA3 PPFIA4 PPIB PPIF PPM1E PPM1K PPME1 PPP1R3C PPP3CA PPWD1 PRADC1 PRDM15 PRDM5 PRDX2 PREPL PRIMPOL PRKCG PRKD1 PRMT7 PROCR PRPF38A PRPH PRR14L PRR3 PRRG2 PRSS12 PRX PSAT1 PSIP1 PSKH1 PSMB9 PSMG4 PSPH PTBP3 PTCD2 PTGR1 PTGR2 PTP4A3 PTPRE PTPRH PTPRK PTPRS PUS1 PUSL1 PWP2 PXDC1 QPRT QRFP QRICH2 R3HDM2 RAB20 RAB3B RAB3IL1 RAB5C RAB7B RAB8A RABGEF1 RABL6 RAD51B RAG1 RALGAPA2 RANBP6 RAP2A RASGRP3 RASL10B RASSF1 RBAK RBBP6 RBCK1 RBFA RBFOX2 RBL2 RBM12B RBM4 RBM41 RBM43 RBM47 RBPMS RBPMS2 RC3H1 RCAN3 RCBTB2 RCC2 RCE1 RDH11 RDH13 RENBP RESF1 RETSAT RFX5 RGL2 RGS16 RHOBTB3 RHOT1 RHOT2 RIF1 RIGI RIMS2 RIMS3 RINL RIOK1 RIPPLY2 RLF RMC1 RMI1 RND2 RNF115 RNF150 RNF170 RNF213 RNF4 RPE RPS6KA6 RPTOR RRBP1 RRP12 RRP9 RSAD2 RSPH3 RSPH4A RTN1 RTN3 RTN4RL1 RTN4RL2 RTP4 RUFY4 RUMY3 RUMY4 RWDD2B S100A10 S100A16 S100A4 S100A5 SAFB SAFB2 SALL2 SAMD12 SAMD9 SAMD9L SAXO3 SBDS SBF1 SBNO1 SBNO2 SCART1 SCFD2 SCN2A SCN4B SCN9A SCOC SCRIB SCRN1 SCTR SCYL1 SDAD1 SDC1 SDCCAG8 SDHAF4 SDHC SEC13 SEC23A SEC23B SEC24D SEC31B SECISBP2 SELENBP1 SELENOI SEMA3B SEMA6B SEMA7A SEPSECS SEPTIN10 SEPTIN11 SEPTIN6 SERINC2 SERPINB9 SETD7 SETDB2 SETMAR SF3B5 SGCA SGCB SGCE SH2D5 SH3BP5 SH3GLB1 SH3PXD2A SH3PXD2B SH3RF3 SHANK1 SHFL SHLD1 SHPK SIAH2 SIDT1 SIK2 SIRT5 SKI SKIDA1 SLC11A1 SLC12A4 SLC12A5 SLC15A3 SLC16A1 SLC16A14 SLC16A2 SLC16A3 SLC16A5 SLC16A9 SLC18B1 SLC1A1 SLC22A17 SLC24A1 SLC24A5 SLC25A19 SLC25A30 SLC25A45 SLC29A2 SLC29A4 SLC2A1 SLC2A12 SLC30A6 SLC30A9 SLC33A1 SLC35B4 SLC35F2 SLC35F5 SLC35F6 SLC37A4 SLC38A4 SLC38A6 SLC3A1 SLC40A1 SLC41A1 SLC47A1 SLC4A3 SLC50A1 SLC67A1 SLC6A16 SLC6A6 SLC6A9 SLC7A11 SLC9A3 SLFN5 SLFNL1 SLIT2 SLITRK5 SLX4IP SMAD6 SMARCA4 SMARCE1 SMCO4 SMIM10L2A SMIM14 SMIM19 SMU1 SMURF1 SNAPC1 SNAPC3 SNCG SNTA1 SNTG1 SNX12 SNX30 SNX4 SNX5 SNX8 SORT1 SOWAHA SOX8 SP100 SP110 SP6 SPAG17 SPAG4 SPAG5 SPATA1 SPATA2 SPATA2L SPATS2L SPDYE16 SPDYE17 SPEG SPIN2B SPNS1 SPNS2 SPOCK2 SPOP SPRED2 SPRY2 SPRY3 SPRY4 SPTAN1 SPTB SPTBN5 SPTSSA SRA1 SRBD1 SREK1 SREK1IP1 SRM SRRM3 SRRT ST6GALNAC4 STAP2 STARD4 STAT1 STAT2 STAT6 STC2 STK11IP STK3 STK32C STK38L STK39 STMN3 STON1 STS STX17 STX4 STX7 STXBP5L STYK1 SUGCT SULT1A1 SULT2B1 SUPT3H SUPT5H SUPT6H SYCE2 SYNJ2 SYP SYT11 SYTL2 TAF7 TAF9B TAGLN TAMALIN TANC2 TAP1 TAP2 TASOR TBC1D2 TBC1D5 TBC1D8 TBCE TBCK TBL3 TCEAL1 TCP11L2 TCTA TCTN2 TDRD7 TELO2 TEP1 TESMIN TEX10 TEX22 TEX9 TFEC TFRC TGFBR1 TGFBR2 TGM2 THAP12 THBS1 THBS3 THG1L THNSL1 THNSL2 THOC5 THSD7A THTPA TIA1 TIAM2 TIGD1 TIGD7 TIMM8A TIMP2 TLCD2 TLCD3B TLE2 TLN1 TLR3 TM7SF2 TMA16 TMC4 TMC7 TMEM106B TMEM107 TMEM120A TMEM150C TMEM167A TMEM168 TMEM170A TMEM170B TMEM179B TMEM187 TMEM220 TMEM37 TMEM54 TMEM64 TMEM65 TMEM67 TMEM92 TMEM98 TMOD2 TMOD3 TMT1A TMUB2 TMX3 TNFRSF14 TNFRSF19 TNFSF10 TNNC1 TNNT1 TNRC6B TOB1 TOLLIP TOMM20 TOMM5 TONSL TP53 TP53INP1 TPRG1L TRABD2A TRAM1L1 TRAM2 TRANK1 TRAP1 TRAPPC13 TRAPPC14 TRAPPC2L TRDMT1 TRIB1 TRIM14 TRIM17 TRIM21 TRIM22 TRIM46 TRIM52 TRIM66 TRIM69 TRIP11 TRIP12 TRMT13 TRMT1L TRMT44 TRMT61A TRPC1 TRPM4 TRPV1 TRRAP TRUB1 TSEN54 TSGA10 TSLIG3B TSPAN1 TSPAN5 TSPEAR TTC21A TTC32 TTC39A TTC39B TTC8 TTC9 TTLL1 TTLL3 TTLL7 TTN TTPA TTYH2 TUB TUBA1A TUBB4A TXNDC5 TYRP1 TYW2 UAP1L1 UBA5 UBALD2 UBE2H UBE2L6 UBE2Q1 UBE2R2 UBE2W UBLCP1 UBOX5 UBR1 UBR2 UCP3 UFL1 UGCG UHMK1 ULBP2 UNC5B UNC80 UPK1A UQCR11 URB1 USH1G USP13 USP20 USP28 USP32 USP36 UST UTP20 UTP25 UTRN UXS1 VAMP1 VANGL2 VARS1 VASH1 VCAN VDR VEGFA VEGFC VEZT VIPR2 VLDLR VPS18 VPS9D1 VWA7 VWDE WARS1 WASHC2A WASHC2C WASHC4 WDFY3 WDR19 WDR27 WDR3 WDR43 WDR46 WDR55 WDR62 WDR7 WDR81 WDR86 WDR90 WIPF1 WIPF2 WNT11 WWC1 XAF1 XK XRRA1 YAP1 YBX3 YIPF2 YIPF4 YOD1 YPEL2 YPEL4 ZBED11 ZBED3 ZBED8 ZBTB20 ZBTB32 ZBTB34 ZBTB37 ZBTB38 ZBTB39 ZBTB6 ZBTB7A ZC3H10 ZC3H6 ZCCHC2 ZCCHC24 ZDHHC11 ZDHHC12 ZDHHC7 ZFP41 ZFTA ZKSCAN1 ZMAT1 ZMAT3 ZNF107 ZNF121 ZNF124 ZNF169 ZNF233 ZNF234 ZNF25 ZNF260 ZNF267 ZNF28 ZNF292 ZNF316 ZNF317 ZNF331 ZNF333 ZNF335 ZNF33A ZNF354A ZNF358 ZNF367 ZNF385A ZNF408 ZNF429 ZNF430 ZNF431 ZNF432 ZNF441 ZNF445 ZNF468 ZNF473 ZNF480 ZNF483 ZNF506 ZNF540 ZNF552 ZNF557 ZNF568 ZNF569 ZNF587B ZNF606 ZNF646 ZNF654 ZNF664 ZNF671 ZNF680 ZNF695 ZNF696 ZNF711 ZNF721 ZNF740 ZNF747 ZNF75D ZNF761 ZNF765 ZNF772 ZNF775 ZNF778 ZNF782 ZNF783 ZNF784 ZNF785 ZNF789 ZNF805 ZNF814 ZNF816 ZNF827 ZNF841 ZNF845 ZNF850 ZNF92 ZNHIT1 ZNHIT2 ZPLD1 ZPR1 ZSCAN2 ZSCAN23 ZSCAN26 ZSCAN30 ZUP1 ZWILCH ZZEF1
